Paper: PMC7973101
Gene lists read by software from the paper's tables and supplementary files (Rummagene). Names were converted to human gene symbols, whatever the organism studied; row order is not kept.

Column: fcell-09-639704.nxml--Gene
Caption: PCOS. We have summarized the reported genes found to be associated with PCOS in **Table 2**  Most common genes associated with PCOSARSHBGFSHRAMHCYPA1ACYP11A1CYP11B2CYP17A1CYP1A1CYP21A2CYP3A7CYP19A1FTOCAPN10INSINSRSRD5A2SRD5A1
Genes (17): AMH, AR, CAPN10, CYP11A1, CYP11B2, CYP17A1, CYP19A1, CYP1A1, CYP21A2, CYP3A7, FSHR, FTO, INS, INSR, SHBG, SRD5A1, SRD5A2
